Paper: PMC12789645
Gene lists read by software from the paper's tables and supplementary files (Rummagene). Names were converted to human gene symbols, whatever the organism studied; row order is not kept.

Column: CNR2-9-e70427-s001.xlsx-Table_S1-Table_S1_Genes_included_for_analysis
Genes (155): AADAT ACAA1 ACAA2 ACADL ACADM ACADS ACADVL ACAT2 ACO2 ACOT2 ACOT8 ACOX1 ACSL1 ACSL4 ACSL5 ACSM3 ACSS1 ADH1C ADH7 ADIPOR2 ADSL ALAD ALDH1A1 ALDH3A1 ALDH3A2 ALDH9A1 ALDOA AOC3 APEX1 AQP7 AUH BCKDHB BLVRA BMPR1B BPHL CA2 CA4 CA6 CBR1 CBR3 CD1D CD36 CEL CIDEA CPOX CPT1A CPT2 CRAT CRYZ CYP1A1 CYP4A11 CYP4A22 D2HGDH DECR1 DHCR24 DLD DLST ECH1 ECHS1 EHHADH ELOVL5 ENO2 ENO3 EPHX1 ERP29 ETFDH FABP1 FABP2 FASN FH FMO1 G0S2 GABARAPL1 GAD2 GAPDHS GCDH GLUL GPD1 GPD2 GRHPR GSTZ1 H2AZ1 HADH HADHB HAO2 HCCS HIBCH HMGCL HMGCS1 HMGCS2 HPGD HSD17B10 HSD17B11 HSD17B4 HSD17B7 HSDL2 HSP90AA1 HSPH1 IDH1 IDH3B IDH3G IDI1 IL4I1 INMT KMT5A LDHA LGALS1 LTC4S MAOA MCEE MDH1 MDH2 ME1 METAP1 MGLL MIF MIX23 MLYCD NBN NCAPH2 NSDHL NTHL1 ODC1 OSTC PCBD1 PDHA1 PDHB PPARA PRDX6 PSME1 PTPRG PTS RAP1GDS1 RDH11 RDH16 REEP6 RETSAT S100A10 SDHA SDHC SDHD SERINC1 SLC22A5 SMS SUCLA2 SUCLG1 SUCLG2 TDO2 TP53INP2 UBE2L6 UGDH UROD UROS VNN1 YWHAH

Column: CNR2-9-e70427-s001.xlsx-Table_S5-Table_S5_The_regression_coefficients_and_details_of_the_genes_in_FAMOUS
Genes (15): ACAA1 ACADVL ACSM3 ALDH3A1 APEX1 DECR1 ECH1 ERP29 GLUL HPGD HSPH1 PSME1 SDHA SUCLG1 UBE2L6

Column: CNR2-9-e70427-s001.xlsx-Table_S7-Unnamed_7
Genes (1058): ABHD2 ABI3 ABL2 ACAP1 ACIN1 ACOXL ACP2 ACSL5 ACY3 ADA ADIPOR1 ADORA2A AFAP1 AGAP2 AGBL4 AGBL5 AGPAT1 AHNAK2 AICDA AIF1 AIF1L AIM2 AKNA ALDH1A1 ALOX5AP ALPL AMMECR1L ANKRD22 ANKRD55 AOAH AP3M2 APOBEC3A APOBEC3C APOBEC3D APOBEC3F APOBEC3G APOBEC3H APOC4 APOL1 APOL2 APOL3 APOL4 APOL6 ARFGEF1 ARHGAP15 ARHGAP25 ARHGAP26 ARHGAP30 ARHGAP4 ARHGAP9 ARHGDIB ARHGEF1 ARHGEF3 ARIH1 ARL11 ARMC10 ARRDC5 ASB2 ASB7 ASPHD2 ATF5 ATG3 ATOX1 ATP2A3 ATP6V1C1 ATP7B ATP8A1 AZIN1 B2M BANK1 BARX1 BATF BATF2 BCAN BCL2A1 BCL2L14 BFSP2 BIN2 BIRC3 BLK BLVRA BSDC1 BST2 BTBD9 BTF3L4 BTK BTLA BTN2A2 BTN3A1 BTN3A2 BTN3A3 C11orf16 C11orf21 C12orf42 C14orf119 C16orf54 C1QA C1QB C1QC C1S C1orf162 C2 C3 C4orf33 C5orf58 C6orf89 CALU CAMK4 CAMSAP1 CARD11 CARD16 CASP1 CASP10 CASP4 CASP5 CASP7 CASP8 CASS4 CBLN3 CBR3 CBX1 CCDC68 CCDC69 CCDC88B CCL17 CCL19 CCL21 CCL22 CCL25 CCL4 CCL5 CCL8 CCND2 CCNY CCR2 CCR3 CCR4 CCR5 CCR6 CCR7 CCR8 CCR9 CD109 CD19 CD1A CD1B CD1C CD1D CD1E CD2 CD200 CD200R1 CD22 CD226 CD244 CD247 CD27 CD274 CD28 CD300LF CD37 CD38 CD3D CD3E CD3G CD4 CD40 CD40LG CD48 CD5 CD52 CD53 CD6 CD69 CD7 CD72 CD74 CD79A CD79B CD80 CD86 CD8A CD8B CD96 CDC42BPA CDC42EP4 CDC42SE2 CDK19 CEACAM21 CEACAM4 CELF4 CERKL CFAP263 CFB CHN2 CHST12 CHST2 CHST3 CIBAR2 CIDEB CIITA CIMAP1B CLEC10A CLEC12A CLEC12B CLEC17A CLEC2B CLEC2D CLEC4A CLEC4C CLEC4D CLEC4E CLEC6A CLEC7A CLEC9A CLECL1 CLIC2 CLIC4 CLIC5 CLNK CLU CMKLR1 CMPK2 CMTM4 CNGA1 CNIH3 CNP CNR1 CNR2 CORO1A CPNE3 CPNE5 CPVL CR1L CR2 CREB3L3 CREG2 CRTAM CSAG1 CSAG2 CSAG3 CSF1 CSF1R CSF2RB CST7 CSTA CTLA4 CTRL CTSC CTSF CTSS CTSW CXCL1 CXCL10 CXCL11 CXCL13 CXCL9 CXCR3 CXCR5 CXCR6 CXorf65 CYB561D2 CYBA CYBB CYSLTR1 CYTH1 CYTH4 CYTIP DAZL DBH DCLK2 DCTN5 DDB1 DDX60 DDX60L DENND3 DHRS4 DHX58 DIP2C DNAH8 DNER DOCK10 DOCK2 DOCK8 DOK2 DOK3 DPEP1 DPEP2 DPPA4 DPY19L4 DRAM1 DSEL DSTYK DTHD1 DTNA DTX3L DYM DYNC1I1 E2F4 EAF2 EBI3 EDIL3 EFHD2 EFR3B EIF4E3 ELMO1 EMB EOMES EPSTI1 ERICH1 ETV7 EVI2A EVI2B EXOG FAM117A FAM168B FAM177B FAM180A FAM20A FAM78A FAS FASLG FBN2 FBP1 FBXL2 FBXO22 FBXO6 FCAMR FCER1G FCER2 FCHSD1 FCRL1 FCRL2 FCRL3 FCRL4 FCRL5 FCRL6 FCRLA FERMT3 FGD2 FGFRL1 FGL2 FGR FKBP9 FLI1 FLT3LG FMNL1 FNBP1 FOXP3 FUCA1 FUT7 FXYD2 GAB3 GALM GALT GAPT GBP1 GBP2 GBP4 GBP5 GBP6 GBP7 GCA GCH1 GDF1 GFI1 GIMAP1 GIMAP2 GIMAP4 GIMAP5 GIMAP6 GIMAP7 GIMAP8 GJD3 GLCE GLS GM2A GMFG GMPR GMPR2 GNGT2 GNLY GP1BA GPA33 GPCPD1 GPR107 GPR132 GPR141 GPR150 GPR171 GPR174 GPR18 GPR183 GPR25 GPR31 GPR65 GPR82 GPSM3 GRAP GRAP2 GRIK2 GRIN3A GRIP2 GSDMD GTSF1 GTSF1L GZMA GZMB GZMH GZMK GZMM HAAO HAUS4 HAUS7 HAVCR1 HAVCR2 HCK HCLS1 HCST HERC5 HERC6 HESX1 HFE HLA-A HLA-B HLA-C HLA-DMA HLA-DMB HLA-DOA HLA-DOB HLA-DPA1 HLA-DPB1 HLA-DQA1 HLA-DQA2 HLA-DQB1 HLA-DQB2 HLA-DRA HLA-DRB1 HLA-DRB5 HLA-E HLA-F HLA-G HOMEZ HOOK3 HPGD HSF5 HSH2D HTR3E HVCN1 ICAM2 ICAM3 ICAM4 ICOS IDO1 IDO2 IER3IP1 IFFO1 IFI16 IFI27 IFI30 IFI35 IFI44 IFI44L IFI6 IFIH1 IFIT1 IFIT2 IFIT3 IFIT5 IFITM1 IFITM3 IFNB1 IFNG IFNGR1 IGSF6 IKBKG IKZF1 IKZF3 IL10RA IL12B IL12RB1 IL15 IL15RA IL16 IL17REL IL18 IL18BP IL18R1 IL18RAP IL21R IL23A IL26 IL27 IL27RA IL2RB IL2RG IL32 IL3RA IL40 IL4I1 IL7 IL7R IL9R INPP5D INTS8 IPCEF1 IQGAP1 IRAG2 IRF1 IRF2 IRF4 IRF7 IRF8 IRF9 ISCA2 ISG15 ISG20 ITGAE ITGAL ITGB7 ITIH1 ITIH4 ITK ITPRIPL1 JAK2 JAK3 JAKMIP1 JPH4 JSRP1 KALRN KBTBD8 KCNA3 KCNJ10 KCNV1 KHNYN KIAA1328 KIR2DL3 KIR2DL4 KIR2DS4 KIR3DL1 KIR3DL2 KLHDC7B KLHL27 KLHL6 KLRB1 KLRC1 KLRC2 KLRC3 KLRD1 KLRG1 KLRK1 KPNA6 LACTB LAG3 LAIR2 LAMP3 LANCL1 LAP3 LAPTM5 LAT LAT2 LAX1 LCK LCP1 LCP2 LGALS2 LGALS3BP LGALS9 LGALS9B LGALS9C LILRA4 LILRB1 LILRB2 LILRB4 LIMD2 LIME1 LMO2 LOC728743 LPCAT1 LPXN LRP12 LRRC2 LRRC8A LRTOMT LSP1 LST1 LTA LTB LTK LY86 LY9 LYL1 LYSMD2 LYZ MACF1 MAP3K14 MAP4K1 MAST3 MAT2B MAX MBD5 MCFD2 MCOLN2 MED11 MEF2A MEF2B MEFV MEI1 MEP1A MFGE8 MFNG MGAT5 MGST2 MICAL1 MICB MITD1 MLKL MLLT3 MMP16 MMP20 MNDA MPP1 MS4A1 MS4A6A MTCP1 MTDH MTMR12 MVP MX1 MX2 MYBPC3 MYD88 MYO1A MYO1F MYO1G MYO7A NAPEPLD NCEH1 NCF1 NCF4 NCKAP1 NCKAP1L NCR1 NCR3 NECAP2 NFAM1 NFE2L3 NFKB2 NFKBID NFYA NGDN NKG7 NLRC3 NLRC5 NLRP1 NLRP3 NLRP6 NLRP7 NMI NPHS1 NR1H3 NRL NUAK2 NUB1 NUBP1 OAS1 OAS2 OAS3 OASL ODAM OGFR OLFM4 OR13J1 OR52N4 OSBP OSGEP OSGIN2 OSTF1 OTOF OXA1L OXR1 P2RX1 P2RX5 P2RY10 P2RY13 P2RY8 P4HA1 PABPN1 PAG1 PANK2 PAOX PAPLN PARP10 PARP12 PARP14 PARP15 PARP8 PARP9 PARVG PATL2 PAX1 PAX5 PCDH8 PCDHGB3 PDCD1 PDCD1LG2 PDE6G PDXDC1 PEDS1-UBE2V1 PHF11 PIAS2 PIGR PIK3AP1 PIK3CD PIK3CG PIK3IP1 PIK3R5 PIM2 PIP4K2A PIPOX PITPNC1 PLA2G2D PLAC8 PLCB2 PLCD3 PLCL2 PLCXD2 PLD4 PLEK PLEKHF1 PLEKHG7 PLS3 PLSCR1 PML PNOC POLH POU2AF1 POU2F2 PPM1K PPM1M PPME1 PPP1R16B PPP1R9B PPP3CC PRAM1 PRDM8 PRF1 PRKCB PRKCH PRKCQ PRKD2 PSMA3 PSMA6 PSMB10 PSMB8 PSMB9 PSME1 PSME2 PSMG4 PSTPIP1 PTCRA PTGDR PTGDS PTGER4 PTK2 PTK2B PTPN22 PTPN6 PTPN7 PTPRC PTPRCAP PVRIG PXDN PYCARD PYDC1 PYGO1 PYHIN1 QRFP RAB11FIP5 RAB20 RAB33A RAB37 RAB4B RAB6A RAC2 RADIL RAMP3 RAPH1 RARS2 RASAL3 RASGRP2 RASSF4 RASSF5 RBCK1 RBP5 RCN2 RCSD1 REC8 RELB REM1 RGL4 RGS18 RHOG RHOH RIGI RILPL2 RIPK3 RNASE6 RNF152 RNF166 RNF213 RNF31 RPGRIP1 RPL36AL RPL7L1 RRM2B RSAD2 RSPO3 RTN1 RTP4 RUFY4 S1PR4 SAA4 SAMD3 SAMD9 SAMD9L SAMHD1 SAMSN1 SASH3 SCML1 SCML4 SCRG1 SEC63 SECTM1 SEL1L3 SELL SELPLG SERPINA9 SERPINB1 SERPINB9 SERPING1 SERTAD2 SERTAD4 SH2D1A SH2D1B SH2D3C SH3TC1 SHD SHF SIDT1 SIGIRR SIGLEC10 SIGLEC8 SIRPG SIT1 SKAP1 SLA SLA2 SLAMF1 SLAMF6 SLAMF7 SLC12A3 SLC15A3 SLC16A2 SLC18A1 SLC24A2 SLC25A28 SLC29A1 SLC2A10 SLC31A2 SLC32A1 SLC35F5 SLC36A4 SLC39A10 SLC7A7 SLC8A1 SLC9A6 SLC9A9 SLCO2B1 SLFN12 SLFN12L SLFN14 SMAD2 SMAP2 SNAI3 SNX20 SOCS1 SP100 SP110 SP140 SP140L SP5 SPATA21 SPATA6 SPI1 SPIB SPIC SPN SPOCK2 SRCIN1 SRGN SRPK2 SSBP3 SSTR3 ST3GAL5 ST6GAL1 STAMBPL1 STAP1 STAR STARD5 STAT1 STAT2 STAT4 STAT6 STK10 STK17B STK3 SUN1 SYN2 SYN3 SYTL3 TAF9B TAGAP TANC2 TAP1 TAP2 TAPBP TAPBPL TARP TASL TBC1D10C TBX21 TBXAS1 TCIRG1 TCL1A TDRD7 TFEC THEMIS THG1L THTPA TIFAB TIGIT TINF2 TIPE2 TIPRL TLR1 TLR10 TLR3 TLR7 TLR8 TLR9 TMC8 TMEM156 TMEM176A TMEM176B TMEM229B TMEM59 TMEM63B TMIGD2 TNFAIP2 TNFAIP3 TNFAIP8 TNFRSF13B TNFRSF14 TNFRSF17 TNFRSF1B TNFRSF25 TNFRSF8 TNFRSF9 TNFSF10 TNFSF12 TNFSF13 TNFSF13B TNFSF14 TNIP3 TOX TPK1 TRADD TRAF1 TRAF3IP3 TRAFD1 TRANK1 TRAT1 TREML2 TREX1 TRIM21 TRIM22 TRIM34 TRIM38 TRIM5 TRIM69 TRPV2 TSHR TSPAN32 TSPAN8 TTC16 TTC24 TTC3 TUB TXK TXNDC11 TYMP TYROBP UBA7 UBASH3A UBD UBE2L6 UBE2Q2 UBQLNL UBR5 UGGT1 UNC119B USP18 VAMP5 VAV1 VCAM1 VGLL4 VMO1 VNN2 VPREB3 WAS WASL WDFY4 WDR47 WDR81 WIPF1 WNT1 XAF1 XCL1 XCL2 XPO5 XYLT1 YTHDF3 ZAP70 ZBED2 ZBP1 ZBTB32 ZBTB8A ZC3H12D ZCCHC14 ZFP36L2 ZFR ZFYVE26 ZFYVE28 ZFYVE9 ZIC4 ZKSCAN2 ZNF488 ZNF568 ZNF569 ZNF570 ZNF671 ZNF683 ZNF778 ZNF80 ZNF831 ZNFX1 ZSCAN20
